Source: Rummagene, which extracts columns of genes from supplementary tables. Genes are given as human symbols even where the study used another organism, and not in the table's order.

Genes (294): KIT IGFBP5 FOXP3 FCGR3A APOE CLDN4 PTEN SLC39A6 UBE2T PHGDH PTPRB CDC20 DCN BLVRA ORC6 BICC1 ADGRL4 COL3A1 CD40LG EGFR FOS FTL CDH1 LTF GRB7 AGR2 CCL5 VSIR TPM2 CD9 NDRG2 CD74 DERL3 AZGP1 S100A8 SOX18 CD14 CDH11 MYO10 LGMN CD7 KIF23 MYO5B PIK3CA THY1 TAGLN FGFR1 HLA-E GNG11 PBK TSPAN1 BANK1 KRT19 BGN CALCRL TMEM45B ELF5 TFRC XBP1 SDC1 RAMP2 C1QA NDC80 CTCF LRP2 TP53 FAT1 SLC2A1 LDB2 CD19 MIA ACTG2 CCNE2 HLA-DRA CENPF LYPD6B CDK4 MKI67 STAT5A LIPE COL1A1 TCF4 GPR160 KRT5 CDK7 PDZK1IP1 HSPB1 MYLK KRAS ALB CCND1 MYB FGFR4 ICOS MMP9 MELK MYL6 CD24 FAP S100A9 LAMC1 LILRB1 NCAM1 AP1M2 CD274 CCL4 HLA-DPA1 CD96 ITGA6 KRT15 FXYD3 KRT17 TFF1 IL32 BRAF CD3G KRT18 GSN MS4A1 TYMS MDM2 AKT1 CD8A NFKBIA NUF2 SOX4 C1QB RRM2 FCN1 TIMP1 GZMB HLA-DRB1 EPCAM GATA3 TFF2 CST3 IL3RA CD44 OBP2B ACTR3B ERBB3 CD2 PLEK COL4A2 HLA-A CDK6 CD79A IL7R CRABP2 CD69 HSPG2 BCL2 NAT1 HLA-C CEP55 VIM B2M POU2AF1 MAPK13 JUN NCOR2 ZEB1 IL2RA CCNB1 MYL9 MYC MLPH CD68 MMP12 PECAM1 KRT7 CXCR5 CD5 LAG3 TFEC NOTCH1 CD3E CD63 RPSA STMN1 CXXC5 SLPI PGR ACTA2 CD40 KRT8 CCNE1 MYBL2 LST1 CAPN13 FOXA1 SKAP1 TFF3 MUC1 ERBB2 CSRP2 FN1 FOXC1 XCL1 RB1 CD163 MSR1 CDH3 AHR SOX10 APOC1 NF1 LUM S100A4 ESR1 CCL2 COL4A5 RPL18 EFNA5 MZB1 AURKA ISG20 CR2 CD3D CD36 SULF1 CDKN2A PDPN GPNMB BAG1 LGALS2 GNLY CTSL MMP11 FASN SPDEF UBE2C AIF1 SNAI2 TMSB10 HLA-DRB5 COBL RPL13 PTPRC MT2A CD38 LGALS1 IFITM3 KRT10 FABP7 PI3 FCRL5 COL4A1 HIF1A HLA-B TMSB4X ANLN IGF1R CD79B CD4 TCL1A FGFR2 CTLA4 COL1A2 KRT14 ZNF571 ISG15 PTTG1 ERBB4 EIF3E SIAH2 JUNB MAPK3 CCL3 TTC6 ICAM1 CLU THEMIS PABPC1 ALDH1A3 PDCD1 TBX21 AR S100A14 BIRC5 TTYH1 CSTB CDC6 NR3C1 NKG7 SPP1 CD34 LAMA1 ITGAX SFRP1 LYZ CEACAM1 PLVAP PRLR
Column: 41591_2024_3215_MOESM3_ESM.xlsx-Table_S3-Gene

Genes (33): CD5 THY1 CD36 CD19 CXCR5 CD38 FAP KIT CD4 CD40LG PTPRC PDCD1 PECAM1 CD40 CD9 PDCD1LG2 CD7 MMP12 ICOS B3GAT1 CR2 CD69 CTLA4 IL7R NCAM1 PDPN CD274 ITGA6 CD2 CD8A IL3RA FUT4 ICAM1
Column: 41591_2024_3215_MOESM3_ESM.xlsx-Table_S5-Target

Genes (49): CD40 ISG20 KRT19 PECAM1 ITGA6 CD3D VIM COL4A2 FCGR3A PDCD1LG2 IL7R FOXP3 PDCD1 CD8A FAP ITGAX CR2 CD2 ENTPD1 ICOS CD9 CD40LG MKI67 CD69 CD38 PTPRC HLA-B CXCR5 IL3RA CD274 HIF1A CD4 NCAM1 MMP12 PDPN THY1 CD19 ICAM1 CD36 CD1C CD5 CTLA4 B3GAT1 KIT FUT4 CD7 CEACAM1 LILRB1 HLA-DRA
Column: 41591_2024_3215_MOESM3_ESM.xlsx-Table_S5-Matching_gene

Paper: PMC11564109
